Paper: PMC11892262
Source: Rummagene, which extracts columns of genes from supplementary tables. Genes are given as human symbols even where the study used another organism, and not in the table's order.

Column: 13046_2025_3353_MOESM2_ESM.xlsx-Met_vs_Tum_Vim-geneID_gene_symbol_name
Genes (1815): A2M, ABCB1, ABCF1, ABL1, ACOT12, ACSF3, ACTA2, ACTB, ACTR3B, ACVR1B, ACVR1C, ACVR2A, ACY1, ADA, ADAM12, ADGRE1, ADH1A, ADH1B, ADH1C, ADH4, ADH6, ADM, ADORA2A, AFDN, AICDA, AIRE, AKAP1, AKR1C4, AKT1, AKT2, AKT3, ALCAM, ALDOA, ALDOC, ALK, ALKBH2, ALKBH3, AMBP, AMER1, AMH, ANGPT1, ANGPT2, ANGPTL4, ANKRD28, ANLN, ANP32B, ANXA1, APC, APH1B, API5, APLNR, APOA1, APOA2, APOA4, APOB, APOC2, APOC3, APOE, APOL6, APOM, APP, AQP9, AR, AREG, ARG1, ARG2, ARID1A, ARID1B, ARID2, ARMH3, ARNT, ARNT2, ASCL1, ASL, ASNS, ASPA, ASPG, ASPNAT, ASXL1, ATF1, ATF2, ATF3, ATG10, ATG12, ATG16L1, ATG5, ATG7, ATM, ATOX1, ATP11C, ATP2A2, ATP5F1D, ATP5ME, ATR, ATRX, AURKA, AURKB, AXIN1, AXIN2, AXL, B2M, BAD, BAG1, BAGE, BAIAP3, BAMBI, BAP1, BATF, BATF3, BAX, BBC3, BBS1, BCAT1, BCL10, BCL2, BCL2A1, BCL2L1, BCL6, BCL6B, BCOR, BDNF, BID, BIRC3, BIRC5, BIRC7, BLK, BLM, BLNK, BLVRA, BMI1, BMP2, BMP4, BMP5, BMP6, BMP7, BMP8A, BMPR1B, BNIP3, BNIP3L, BRAF, BRCA1, BRCA2, BRD2, BRD3, BRD4, BRD7, BRIP1, BST1, BST2, BTK, BTLA, C1QA, C1QB, C1QBP, C1R, C1S, C2, C3, C3AR1, C4BPA, C5, C5AR1, C6, C7, C8A, C8B, C8G, C9, CACNA1C, CACNA1D, CACNA1E, CACNA1G, CACNA1H, CACNA2D1, CACNA2D2, CACNA2D3, CACNA2D4, CACNB2, CACNB3, CACNB4, CACNG1, CACNG4, CACNG6, CALML3, CALML5, CALML6, CAMK2B, CAMP, CAPN2, CARD11, CARD9, CASP1, CASP10, CASP12, CASP3, CASP7, CASP8, CASP9, CBL, CBLC, CCL1, CCL11, CCL13, CCL14, CCL15, CCL16, CCL17, CCL18, CCL19, CCL2, CCL20, CCL21, CCL22, CCL23, CCL24, CCL25, CCL26, CCL27, CCL28, CCL3, CCL3L1, CCL4, CCL5, CCL7, CCL8, CCNA1, CCNA2, CCNB1, CCNB3, CCND1, CCND2, CCND3, CCNE1, CCNE2, CCNO, CCR1, CCR2, CCR3, CCR4, CCR5, CCR6, CCR7, CCR9, CCRL2, CD14, CD160, CD163, CD164, CD180, CD19, CD1A, CD1B, CD1C, CD1D, CD1E, CD2, CD200, CD207, CD209, CD22, CD24, CD244, CD247, CD27, CD274, CD276, CD28, CD300A, CD33, CD34, CD36, CD37, CD38, CD3D, CD3E, CD3G, CD4, CD40, CD40LG, CD44, CD46, CD47, CD48, CD5, CD53, CD55, CD58, CD59, CD6, CD63, CD68, CD69, CD7, CD70, CD74, CD79A, CD79B, CD80, CD81, CD83, CD84, CD86, CD8A, CD8B, CD9, CD96, CD99, CDC14A, CDC14B, CDC20, CDC25A, CDC25B, CDC25C, CDC6, CDC7, CDH1, CDH11, CDH2, CDH3, CDH5, CDK1, CDK2, CDK4, CDK6, CDKN1A, CDKN1B, CDKN1C, CDKN2A, CDKN2B, CDKN2C, CDKN2D, CEACAM1, CEACAM3, CEACAM6, CEACAM8, CEBPA, CEBPB, CEBPE, CENPF, CEP55, CES3, CFB, CFD, CFI, CFP, CGAS, CHAD, CHEK1, CHEK2, CHIT1, CHUK, CIC, CKLF, CLCF1, CLEC14A, CLEC4A, CLEC4C, CLEC4E, CLEC5A, CLEC6A, CLEC7A, CLU, CMA1, CMKLR1, CMTM4, CMTM6, CNOT2, CNTFR, COL11A1, COL11A2, COL17A1, COL1A1, COL1A2, COL24A1, COL27A1, COL2A1, COL3A1, COL4A3, COL4A4, COL4A5, COL4A6, COL5A1, COL5A2, COL6A3, COL6A6, COLEC12, COMP, COX4I1, COX5B, COX6A1, COX6B1, COXFA4L2, CPA3, CPSF7, CR1, CR2, CRABP2, CREB1, CREB3L1, CREB3L3, CREB3L4, CREB5, CREBBP, CRLF2, CRP, CSF1, CSF1R, CSF2, CSF2RB, CSF3, CSF3R, CST2, CT45A1, CTAG1B, CTAGE1, CTCFL, CTLA4, CTNNB1, CTSG, CTSH, CTSL, CTSS, CTSW, CUL1, CX3CL1, CX3CR1, CXADR, CXCL1, CXCL10, CXCL11, CXCL12, CXCL13, CXCL14, CXCL16, CXCL2, CXCL3, CXCL5, CXCL6, CXCL8, CXCL9, CXCR1, CXCR2, CXCR3, CXCR4, CXCR5, CXCR6, CXXC4, CXXC5, CYBB, CYFIP2, CYLD, CYP19A1, CYP4A11, CYP4A22, CYP8B1, DAB2, DACH2, DAXX, DDB2, DDIT3, DDIT4, DDX43, DEFB1, DEFB134, DEPTOR, DGLUCY, DIPK2B, DKK1, DKK2, DKK4, DLL1, DLL3, DLL4, DMBT1, DNAJC14, DNMT1, DNMT3A, DOCK9, DPP4, DSC3, DSP, DST, DTX1, DTX3, DTX3L, DTX4, DUOX1, DUSP1, DUSP10, DUSP2, DUSP4, DUSP5, DUSP6, DUSP8, E2F1, E2F3, E2F4, E2F5, EBI3, ECSIT, EDN1, EFNA1, EFNA2, EFNA3, EFNA5, EGF, EGFR, EGR1, EGR2, EHHADH, EIF2AK2, EIF2B4, EIF4EBP1, EIF5AL1, ELANE, ELK1, ELMO1, ELOB, ENDOG, ENG, ENO1, ENTPD1, EOMES, EP300, EPCAM, EPHA2, EPM2AIP1, EPO, EPOR, ERBB2, ERCC2, ERCC3, ERCC6, ERG, ERO1A, ESR1, ESR2, ETS1, ETS2, ETV1, ETV4, ETV7, EWSR1, EXO1, EYA1, EZH2, F12, F13A1, F2RL1, FAAP24, FADD, FAM124B, FANCA, FANCB, FANCC, FANCE, FANCF, FANCG, FANCL, FAP, FAS, FASLG, FBP1, FBXW7, FCAR, FCER1A, FCER1G, FCER2, FCGR1A, FCGR2A, FCGR2B, FCGR3A, FCGR3B, FCGRT, FCN1, FCRL2, FEN1, FEZ1, FGF1, FGF10, FGF11, FGF12, FGF13, FGF14, FGF16, FGF17, FGF18, FGF19, FGF2, FGF20, FGF21, FGF22, FGF23, FGF3, FGF4, FGF5, FGF6, FGF7, FGF8, FGF9, FGFR1, FGFR2, FGFR3, FGFR4, FH, FLG, FLNA, FLNB, FLNC, FLT1, FLT3, FLT3LG, FN1, FOLH1, FOS, FOSL1, FOXA1, FOXA2, FOXC1, FOXJ1, FOXL2, FOXM1, FOXO4, FOXP3, FPR1, FPR2, FPR3, FST, FSTL3, FUBP1, FUT4, FUT5, FUT7, FUT8, FYN, FZD1, FZD10, FZD2, FZD3, FZD4, FZD5, FZD6, FZD7, FZD8, FZD9, G6PD, GABPA, GADD45A, GADD45B, GADD45G, GADL1, GAGE1, GAS1, GATA1, GATA2, GATA3, GBP1, GBP2, GBP4, GDF15, GDF6, GHR, GIMAP4, GIMAP6, GLI1, GLI3, GLS, GLUD1, GLUL, GMIP, GNA11, GNAQ, GNAS, GNG12, GNG4, GNG7, GNGT1, GNLY, GOT1, GOT2, GPC4, GPI, GPR160, GPSM3, GPT, GPX1, GPX4, GRB2, GRB7, GRIA3, GRIN1, GRIN2A, GRIN2B, GSK3B, GTF2H3, GTF3C1, GUSB, GZMA, GZMB, GZMH, GZMK, GZMM, H2AX, H3-3A, H3-5, H3C10, H3C2, H3C8, HACD2, HAMP, HAVCR2, HCK, HDAC1, HDAC10, HDAC11, HDAC2, HDAC3, HDAC4, HDAC5, HDAC6, HDC, HELLS, HERC6, HES1, HES5, HEY1, HGF, HHEX, HHIP, HIF1A, HK1, HK2, HLA-A, HLA-B, HLA-C, HLA-DMA, HLA-DMB, HLA-DOA, HLA-DOB, HLA-DPA1, HLA-DPB1, HLA-DQA1, HLA-DQA2, HLA-DQB1, HLA-DRA, HLA-DRB3, HLA-DRB4, HLA-DRB5, HLA-E, HLA-F, HLA-G, HMGA1, HMGA2, HMGB1, HMGN5, HNF1A, HOXA10, HOXA11, HOXA9, HPGD, HPRT1, HRAS, HSD11B1, HSD17B8, HSP90B1, HSPA1A, HSPA2, HSPA6, HSPB1, IBSP, ICAM1, ICAM2, ICAM3, ICAM4, ICAM5, ICOS, ICOSLG, ID1, ID2, ID4, IDH1, IDH2, IDO1, IER3, IFI16, IFI27, IFI35, IFI6, IFIH1, IFIT1, IFIT2, IFIT3, IFITM1, IFITM2, IFNA1, IFNA17, IFNA2, IFNA7, IFNA8, IFNAR1, IFNAR2, IFNB1, IFNG, IFNGR1, IFNGR2, IFNL1, IFNL2, IFT70A, IGF1, IGF1R, IGF2R, IGFBP3, IGLL1, IHH, IKBKB, IKBKE, IKBKG, IL10, IL10RA, IL11, IL11RA, IL12A, IL12B, IL12RB1, IL12RB2, IL13, IL13RA1, IL13RA2, IL15, IL15RA, IL16, IL17A, IL17B, IL17F, IL17RA, IL17RB, IL18, IL18R1, IL18RAP, IL19, IL1A, IL1B, IL1R1, IL1R2, IL1RAP, IL1RAPL2, IL1RN, IL2, IL20RA, IL20RB, IL21, IL21R, IL22, IL22RA1, IL22RA2, IL23A, IL23R, IL24, IL25, IL26, IL27, IL2RA, IL2RB, IL2RG, IL3, IL32, IL33, IL33R, IL34, IL36R, IL3RA, IL4, IL4R, IL5, IL5RA, IL6, IL6R, IL6ST, IL7, IL7R, IL9, ILF3, INHBA, INHBB, INPP5D, IRAK1, IRAK2, IRAK3, IRAK4, IRF1, IRF2, IRF3, IRF4, IRF5, IRF7, IRF8, IRF9, IRGM, IRS1, ISG15, ISG20, ITCH, ITGA1, ITGA2, ITGA2B, ITGA3, ITGA4, ITGA5, ITGA6, ITGA7, ITGA8, ITGA9, ITGAE, ITGAL, ITGAM, ITGAV, ITGAX, ITGB1, ITGB2, ITGB3, ITGB4, ITGB6, ITGB7, ITGB8, ITK, ITPK1, JADE1, JAG1, JAG2, JAK1, JAK2, JAK3, JAM3, JAML, JUN, JUNB, JUP, KAT2B, KBTBD8, KDM5C, KDM6A, KDR, KEAP1, KIF2C, KIR2DL1, KIR2DS2, KIR2DS3, KIR3DL2, KIT, KITLG, KLF4, KLRB1, KLRC1, KLRC2, KLRD1, KLRF1, KLRG1, KLRK1, KMT2C, KMT2D, KRAS, KRT1, KRT10, KRT14, KRT17, KRT18, KRT19, KRT5, KRT6B, KRT7, KYAT1, L1CAM, LAG3, LAIR1, LAIR2, LAMA1, LAMA3, LAMA5, LAMB3, LAMB4, LAMC2, LAMC3, LAMP1, LAMP2, LAMP3, LAT, LBP, LCK, LCN2, LCOR, LCP1, LDHA, LDHB, LEF1, LEFTY1, LEFTY2, LEP, LEPR, LFNG, LGALS3, LGALS9, LGR5, LIF, LIFR, LIG4, LILRA1, LILRA3, LILRA4, LILRA5, LILRB1, LILRB2, LILRB3, LILRB4, LOXL2, LRP1, LRP2, LRP5, LRP6, LRRC32, LRRN3, LTA, LTB, LTBP1, LTBR, LTF, LTK, LY6E, LY86, LY9, LY96, LYN, LYZ, MAD2L2, MAF, MAGEA1, MAGEA12, MAGEA3, MAGEA4, MAGEB2, MAGEC1, MAGEC2, MAML2, MAP2K1, MAP2K2, MAP2K4, MAP2K6, MAP3K1, MAP3K12, MAP3K13, MAP3K14, MAP3K20, MAP3K5, MAP3K7, MAP3K8, MAP4K2, MAPK1, MAPK10, MAPK11, MAPK12, MAPK14, MAPK3, MAPK8, MAPK8IP1, MAPK8IP2, MAPK9, MAPKAPK2, MAPT, MARCO, MASP1, MASP2, MAVS, MBL2, MBNL1, MBNL3, MCAM, MCAT, MCL1, MCM2, MCM4, MCM5, MCM7, MDC1, MDM2, MDM4, ME2, MECOM, MED12, MEF2C, MEFV, MELK, MEN1, MERTK, MET, MFGE8, MFNG, MGMT, MIA, MIB1, MICA, MICB, MIF, MKI67, MLANA, MLF1, MLH1, MLLT3, MLPH, MME, MMP1, MMP11, MMP3, MMP7, MMP9, MMRN2, MNAT1, MNX1, MPL, MPO, MPPED1, MR1, MRC1, MRE11, MRM2, MRPL19, MS4A1, MS4A2, MS4A4A, MS4A6A, MSH2, MSH6, MSR1, MSRB2, MST1R, MTF1, MTF2, MTOR, MUC1, MUC4, MUTYH, MX1, MXI1, MYB, MYBL2, MYC, MYCN, MYCT1, MYD88, NAALAD2, NANOG, NASP, NAT1, NBN, NCAM1, NCF4, NCOR1, NCOR2, NCR1, NDC1, NDC80, NDUFA1, NDUFA11, NDUFA12, NDUFA13, NDUFA2, NDUFA3, NDUFA6, NDUFA7, NDUFB1, NDUFB10, NDUFB11, NDUFB4, NDUFB7, NDUFB8, NDUFS7, NDUFS8, NECTIN1, NECTIN2, NEFL, NEIL1, NF1, NF2, NFAM1, NFATC1, NFATC2, NFATC3, NFATC4, NFE2L2, NFIL3, NFKB1, NFKB2, NFKBIA, NFKBIE, NFKBIZ, NGF, NGFR, NID2, NKD1, NKG7, NKX2-1, NKX3-1, NLRC5, NLRP3, NOD1, NOD2, NODAL, NOG, NOS1, NOS2, NOS3, NOTCH1, NOTCH2, NOTCH3, NOX1, NPM1, NPM2, NR3C1, NR4A1, NR4A3, NRAS, NRDE2, NRP1, NSD1, NSD2, NSD3, NT5E, NTF3, NTHL1, NTRK1, NTRK2, NUF2, NUMBL, NUP107, NUPR1, OAS1, OAS2, OAS3, OASL, OAT, OAZ1, OLFML2B, OLR1, OPN3, ORC6, OSM, OTC, OTOA, P2RY13, P4HA1, P4HA2, PAK3, PAK5, PALMD, PARP12, PARP4, PARP9, PASD1, PAX3, PAX5, PAX8, PBK, PBRM1, PBX1, PBX3, PC, PCK1, PCK2, PCNA, PDCD1, PDCD1LG2, PDGFA, PDGFB, PDGFC, PDGFD, PDGFRA, PDGFRB, PDK1, PDPN, PDZK1IP1, PEBP1, PECAM1, PF4, PFKFB3, PFKM, PGF, PGM2, PGPEP1, PGR, PHF6, PHGDH, PIAS4, PIK3CA, PIK3CB, PIK3CD, PIK3CG, PIK3R1, PIK3R2, PIK3R3, PIK3R5, PIM1, PIN1, PITX2, PKM, PKMYT1, PKP3, PLA1A, PLA2G10, PLA2G1B, PLA2G2A, PLA2G3, PLA2G4A, PLA2G4C, PLA2G4E, PLA2G4F, PLA2G5, PLA2G6, PLAT, PLAU, PLAUR, PLCB1, PLCB4, PLCE1, PLCG2, PLD1, PLK1, PLOD2, PMAIP1, PMCH, PMEL, PML, PMS2, PNMA1, PNOC, POLB, POLD1, POLD4, POLE2, POLR1B, POLR1G, POLR2A, POLR2D, POLR2H, POLR2J, POU2AF1, POU2F2, POU5F1, PPARG, PPARGC1A, PPARGC1B, PPBP, PPL, PPP2CB, PPP2R1A, PPP2R2B, PPP2R2C, PPP2R3A, PPP3CA, PPP3CB, PPP3CC, PPP3R1, PPP3R2, PRAME, PRC1, PRDM1, PRDX5, PRF1, PRG2, PRKAA2, PRKACA, PRKACB, PRKACG, PRKAR1B, PRKAR2A, PRKAR2B, PRKCA, PRKCB, PRKCD, PRKCE, PRKCG, PRKDC, PRKX, PRL, PRLR, PRM1, PRMT8, PROM1, PRR5, PRUNE1, PSAT1, PSEN1, PSEN2, PSMB10, PSMB2, PSMB5, PSMB7, PSMB8, PSMB9, PSMC4, PSMD7, PSPH, PTCD2, PTCH1, PTCRA, PTEN, PTGDR2, PTGER4, PTGS2, PTPN11, PTPN5, PTPRC, PTPRR, PTTG1, PTTG2, PUM1, PURA, PVR, PVRIG, PYCARD, PYCR1, PYCR2, PYCR3, RAB7A, RAC1, RAC2, RAC3, RAD21, RAD50, RAD51, RAD51C, RAD52, RAF1, RAG1, RANBP2, RASA4, RASAL1, RASGRF1, RASGRF2, RASGRP1, RASGRP2, RB1, RBL2, RBP4, RBX1, REL, RELA, RELB, RELN, REN, REPS1, RET, RFC3, RFC4, RGMB, RHOA, RHOB, RICTOR, RIGI, RIMKLA, RIMKLB, RIN1, RIPK1, RIPK2, RIPK3, RNF43, RNLS, ROBO4, ROCK1, ROPN1, ROR2, RORA, RORC, RPA3, RPL23, RPL7A, RPLP0, RPS27A, RPS6, RPS6KA5, RPS6KA6, RPS6KB1, RPTOR, RRAD, RRAS2, RRM2, RSAD2, RUNX1, RUNX1T1, RUNX3, RXRG, RYBP, S100A12, S100A7, S100A8, S100A9, S100B, SAA1, SAMD9, SAMSN1, SBNO2, SDHA, SELE, SELENOK, SELL, SELP, SELPLG, SEMG1, SERINC1, SERINC2, SERINC3, SERINC5, SERPINA1, SERPINB2, SERPINB5, SERPING1, SERPINH1, SETBP1, SETD2, SF3A1, SF3B1, SFN, SFRP1, SFRP2, SFRP4, SFXN1, SGK1, SGK2, SH2B2, SH2D1A, SH2D1B, SHC1, SHC2, SHC3, SHC4, SIGIRR, SIGLEC1, SIGLEC5, SIGLEC8, SIN3A, SIRPA, SIRPB2, SIRT4, SIX1, SKP1, SKP2, SLAMF1, SLAMF6, SLAMF7, SLC11A1, SLC16A1, SLC16A2, SLC1A5, SLC25A1, SLC2A1, SLC39A6, SLC7A5, SMAD2, SMAD3, SMAD4, SMAD5, SMAD9, SMAP1, SMARCA4, SMARCB1, SMC1A, SMC1B, SMC3, SMO, SMPD3, SNAI1, SNAI2, SNCA, SOCS1, SOCS2, SOCS3, SOD1, SOD2, SOS1, SOS2, SOST, SOX10, SOX11, SOX17, SOX2, SOX9, SP1, SPA17, SPACA3, SPANXB1, SPIB, SPINK1, SPINK5, SPN, SPO11, SPOP, SPP1, SPRED1, SPRY1, SPRY2, SPRY4, SRD5A2, SREBF1, SRP54, SRR, SRSF2, SSX1, SSX4, ST6GAL1, STAG2, STAT1, STAT2, STAT3, STAT4, STAT5B, STAT6, STC1, STING1, STK11, STK11IP, STMN1, SUV39H2, SYCP1, SYK, SYT17, TAB1, TACSTD2, TAF3, TAL1, TANK, TAP1, TAP2, TAPBP, TAPBPL, TARP, TBC1D10B, TBK1, TBL1XR1, TBP, TBX21, TBXAS1, TCF3, TCF7, TCF7L1, TCL1A, TCL1B, TDO2, TECR, TERT, TET2, TFDP1, TFE3, TFEB, TFRC, TGFB1, TGFB2, TGFB3, TGFBR1, TGFBR2, THBD, THBS1, THBS4, THEM4, THY1, TIAM1, TICAM1, TICAM2, TIE1, TIGIT, TIRAP, TLK2, TLR1, TLR10, TLR2, TLR3, TLR4, TLR5, TLR6, TLR7, TLR8, TLR9, TLX1, TMEFF2, TMEM140, TMEM163, TMEM45B, TMPRSS2, TMUB2, TNC, TNF, TNFAIP3, TNFAIP6, TNFRSF10A, TNFRSF10B, TNFRSF10C, TNFRSF10D, TNFRSF11A, TNFRSF11B, TNFRSF12A, TNFRSF13B, TNFRSF13C, TNFRSF14, TNFRSF17, TNFRSF18, TNFRSF1A, TNFRSF1B, TNFRSF25, TNFRSF4, TNFRSF8, TNFRSF9, TNFSF10, TNFSF11, TNFSF12, TNFSF13, TNFSF13B, TNFSF14, TNFSF15, TNFSF18, TNFSF4, TNFSF8, TNFSF9, TNKS, TNN, TNR, TOLLIP, TOP2A, TOX, TP53, TP73, TPI1, TPM1, TPM4, TPO, TPR, TPSB2, TPTE, TRAF1, TRAF2, TRAF3, TRAF6, TRAF7, TRAT1, TREM1, TREM2, TRIM21, TSC1, TSHR, TSLP, TSPAN7, TTK, TTPA, TTR, TUBB, TWF1, TWIST1, TWIST2, TXK, TXN2, TXNIP, TYK2, TYMP, TYMS, U2AF1, UBA7, UBB, UBC, UBE2C, UBE2T, ULBP2, UQCR10, UQCR11, UQCRQ, USP9Y, UTY, VCAM1, VCAN, VEGFA, VEGFB, VEGFC, VEGFD, VHL, VSIR, VTCN1, WDR76, WEE1, WIF1, WIPF1, WNT10A, WNT10B, WNT11, WNT16, WNT2, WNT2B, WNT3, WNT3A, WNT4, WNT5A, WNT5B, WNT6, WNT7A, WNT7B, WRN, WT1, XCL1, XCL2, XCR1, XPA, XRCC4, YTHDF2, ZAP70, ZBTB16, ZBTB20, ZBTB32, ZC3H12A, ZEB1, ZEB2, ZIC2, ZNF205

Column: 13046_2025_3353_MOESM2_ESM.xlsx-DEGs_Met_vs_Tum_Vim-Met_PT_spatial_signature
Genes (129): AFDN, AMBP, ANLN, APOA1, APOA2, APOB, APOC3, ARG1, AURKA, BDNF, BIRC7, BMP5, BRCA2, CACNG6, CCL13, CCL16, CCL2, CCL21, CCL23, CCL24, CCL26, CCL27, CCL4, CCNA2, CD180, CD1B, CD1E, CD3E, CD3G, CD40LG, CDC14B, CEP55, CHEK1, CX3CR1, CYP4A11, DLL1, DMBT1, DUOX1, DUSP2, E2F3, EOMES, FANCE, FANCF, FCER2, FGF13, FGF16, FGF17, FGF2, FLT3, FOLH1, FUT5, GATA1, GRIN2B, GZMH, HES5, HK2, HMGN5, HPRT1, HSPA2, IFNA17, IFNA7, IGLL1, IL12A, IL13, IL15, IL17F, IL1RN, IL22RA2, IL27, IL4, IRGM, ITGA2B, ITK, KIR2DS2, KIR2DS3, KIR3DL2, KRT17, LAG3, LAMB3, LAMC3, LAMP3, LCN2, LEP, LILRA3, LILRA4, LILRA5, LILRB2, LILRB3, LTB, MAPK8IP1, MARCO, NCAM1, NCR1, NGF, OASL, OLR1, OTOA, PAK3, PASD1, PCK1, PLA2G10, PLA2G4A, PMCH, POLR1G, PRKACG, PRKCB, PRM1, PSAT1, PTPN5, RBP4, RPLP0, RPS6KA6, S100A12, SERPINA1, SERPINB2, SGK2, SH2D1B, SHC3, SIRT4, TBX21, TMEM45B, TNFRSF13C, TTR, UBE2C, ULBP2, WIF1, WNT16, WNT2, WNT4

Column: 13046_2025_3353_MOESM2_ESM.xlsx-DEGs_Met_vs_Tum_Vim-Unnamed_1
Genes (99): A2M, ACTB, ADAM12, ANXA1, APP, B2M, BRD2, C1R, C1S, C3, CAPN2, CD164, CD34, CD46, CD55, CD63, CD74, CD99, CFD, COL11A1, COL1A1, COL1A2, COL3A1, COL5A1, COL5A2, COL6A3, COLEC12, COX5B, COX6B1, CPA3, CRABP2, CREB3L1, CTNNB1, CXCL14, DAB2, DDIT4, DUSP1, EGR1, ETS1, EWSR1, FAP, FGFR1, FLNA, FN1, FOS, GADD45B, GAS1, GNAS, H3-3A, H3-5, HLA-DRA, HSP90B1, IFNGR1, IL1R1, IL6ST, ILF3, ITGAV, JUN, LAMP1, LEF1, LGALS3, LRP1, MCL1, MYC, NDUFA3, NFE2L2, OAZ1, PECAM1, PIK3R1, RAB7A, RHOA, RHOB, RPL23, RPL7A, RPS27A, RPS6, SERPING1, SF3B1, SFRP2, SFRP4, SOD2, SPRY1, SRSF2, SSX1, TGFB3, TGFBR2, THBS1, TNFSF10, TPM1, TPM4, TPSB2, TUBB, TWIST1, TXNIP, UBB, VCAN, VEGFB, ZBTB16, ZEB1

Column: 13046_2025_3353_MOESM4_ESM.xlsx-Lymphocyte_Regulation-geneID_gene_symbol_name_form_the_Lymphocyte_Regulation_pathway
Genes (95): B2M, BTLA, C3, CD160, CD19, CD1A, CD1B, CD1C, CD1D, CD1E, CD200, CD22, CD300A, CD33, CD3D, CD3E, CD3G, CD40LG, CD81, CD84, CD8A, CD8B, CD96, CD99, CDH1, COL17A1, COL1A1, COL1A2, COL2A1, COL3A1, COLEC12, CR2, CXADR, FCGR1A, FCGR3A, FCGRT, HLA-A, HLA-B, HLA-C, HLA-E, HLA-F, HLA-G, ICAM1, ICAM2, ICAM3, ICAM4, ICAM5, IFITM1, ITGA4, ITGAL, ITGB1, ITGB2, ITGB7, JAML, KIR2DL1, KIR2DS2, KIR2DS3, KIR3DL2, KLRB1, KLRC1, KLRD1, KLRF1, KLRG1, KLRK1, LAIR1, LAIR2, LILRA1, LILRA3, LILRA4, LILRA5, LILRB1, LILRB2, LILRB3, LILRB4, LY9, MICA, MICB, NCOR2, NCR1, NECTIN2, PVR, SAMSN1, SELL, SH2D1A, SH2D1B, SIGLEC1, SIGLEC5, SIGLEC8, SIRPB2, SLAMF1, SLAMF6, SLAMF7, TREM1, TREM2, VCAM1

Column: 13046_2025_3353_MOESM4_ESM.xlsx-Complement_System-geneID_gene_symbol_name_form_the_Complement_System_pathway
Genes (48): A2M, C1QA, C1QB, C1R, C1S, C2, C3, C3AR1, C4BPA, C5, C5AR1, C6, C7, C8A, C8B, C8G, C9, CD19, CD46, CD55, CD59, CD81, CFB, CFD, CFI, CFP, CLU, CR1, CR2, CRP, ELANE, F12, F13A1, FCN1, GZMM, ITGAM, ITGAX, ITGB2, MASP1, MASP2, MBL2, PLAT, PLAU, PLAUR, SERPINA1, SERPINB2, SERPING1, THBD

Column: 13046_2025_3353_MOESM6_ESM.xlsx-Sheet1-Core_of_genes_from_the_Met_PT_stromal_signature_and_their_logFCs
Genes (72): ADAM12, AMBP, ANXA1, APOA1, APOA2, APOB, APOC3, ARG1, AURKA, BMP5, CCL13, CCL16, CD74, CD99, COL11A1, COL1A1, COL1A2, COL3A1, COL5A2, COL6A3, CPA3, CXCL14, CYP4A11, DAB2, DMBT1, DUOX1, EGR1, ETS1, FANCE, FAP, FGF13, FOLH1, FOS, GAS1, HK2, HPRT1, HSPA2, IL1RN, IL6ST, LAMC3, LEF1, LGALS3, LILRA5, LILRB2, LILRB3, LRP1, MARCO, NCAM1, OASL, PCK1, PIK3R1, POLR1G, PSAT1, RBP4, RPLP0, SERPINA1, SFRP2, SFRP4, SGK2, SIRT4, SPRY1, TGFB3, TGFBR2, TMEM45B, TPM1, TPM4, TPSB2, TTR, TWIST1, UBE2C, VCAN, ZEB1
